Paper: PMC12133696
Source: Rummagene, which extracts columns of genes from supplementary tables. Genes are given as human symbols even where the study used another organism, and not in the table's order.

Column: mmc1.pdf-11-FeatureID; mmc4.pdf-33-FeatureID
Genes (28): CDK6, LTA, ADGRE5, CORO1A, FAM107B, CTSC, CCND2, NFAT5, IFNG, ARF6, LCP2, RBM8A, PFN1, TBCA, IVNS1ABP, LTB, IL32, CCL4, BCL2, RBMX, CCL3L3, CD53, TES, EIF2S2, CSF2, APOBEC3G, CCL4L2, CCL3

Column: mmc1.pdf-11-Gene; mmc4.pdf-33-Gene
Genes (28): PFN1, LTA, FAM107B, APOBEC3G, IFNG, EIF2S2, CCL4L2, CTSC, IVNS1ABP, CCL3, NFAT5, TBCA, BCL2, CD53, ARF6, CSF2, IL32, CCL4, CCND2, CORO1A, LTB, TES, CCL3L1, LCP2, RBMX, CDK6, RBM8A, ADGRE5

Column: mmc1.pdf-12-ENSG00000121858; mmc1.pdf-12-TNFSF10; mmc4.pdf-34-ENSG00000121858; mmc4.pdf-34-TNFSF10
Genes (20): PLEK, TNFRSF1B, ARPC1B, CFL1, ARPC5L, IL2RB, CELF2, EIF5B, RBM3, TUBB, PSMA7, XCL1, NOP10, LCP1, BTG2, APOL6, TPM3, DDX21, PA2G4, TUBA1B
